Paper: PMC10348680
Source: Rummagene, which extracts columns of genes from supplementary tables. Genes are given as human symbols even where the study used another organism, and not in the table's order.

Column: sciadv.adf7084_sm.pdf-4-Molecules
Caption: Supplementary TextFigs. S1 to S18Tables S1 to S3References  Click here for additional data file
Genes (17): CAST, GRIA2, GFAP, SLC6A3, CALB2, SLC5A7, GRIA3, SLC6A1, CNP, GABBR2, SLC1A3, GRIK2, GPHN, GRID1, GRID2, DRD1, CALB1
